Paper: PMC8895752
Gene lists read by software from the paper's tables and supplementary files (Rummagene). Names were converted to human gene symbols, whatever the organism studied; row order is not kept.

Column: copia_di_supplementary_tables_2021-08-27_final_ddab287.xlsx-ST1-Unnamed_3
Caption: TCF7L2, FTO, MTNR1B and G6PC2, were most frequently identified in the earliest GWAS studies (**Supplementary Material, Table S1**)  Click here for additional data file
Genes (33): JAZF1, SLC30A8, BCL11A, G6PC2, GCK, SLC2A2, KLF14, DUSP8, MC4R, ZFAND6, THADA, MADD, ZBED3, PPARG, ADAMTS9, IGF2BP2, HMGA2, KCNJ11, MTNR1B, TCF7L2, FADS1, GLIS3, GCKR, KCNQ1, PROX1, IRS1, CDKAL1, PRC1, ADCY5, FTO, CRY2, WFS1, ADRA2A
